Paper: PMC12744855
Source: Rummagene, which extracts columns of genes from supplementary tables. Genes are given as human symbols even where the study used another organism, and not in the table's order.

Column: main.nxml-Table_1-Target_mRNA
Genes (29): TRIB2, MFN2, CDKN2C, BAMBI, PHLPP2, RAI1, ARL5B, DUSP2, SPRED2, PTEN, HDAC4, MET, CDK6, SOCS6, SIRT1, HIPK2, BDNF, FOXM1, PIK3CA, SOX12, DDX6, RUNX1, SFRP2, DKK2, STK4, GRM3, TIMP4, PDCD4, CCNG2
